Paper: PMC4198453
Source: Rummagene, which extracts columns of genes from supplementary tables. Genes are given as human symbols even where the study used another organism, and not in the table's order.

Column: v1.xml-Table_1-Gene_Protein
Genes (20): FADD, MCM4, CARD11, GATA2, STAT1, MALT1, TTC7A, TBK1, VPS45, RTEL1, STIM1, RPSA, CD27, IL21R, RHOH, LRBA, ISG15, CARD14, MAGT1, ADAR
